Paper: PMC10881400 (part 3 of 3)
Source: Rummagene, which extracts columns of genes from supplementary tables. Genes are given as human symbols even where the study used another organism, and not in the table's order.

Column: 41586_2023_6984_MOESM24_ESM.xlsx-f-Gene
Genes (2420): LRFN1, CA12, LPIN3, RAMP1, CTSD, VWCE, HAP1, FKBP5, AMT, PRICKLE1, GALNT9, ZNF525, WFIKKN1, FHL3, ACBD4, CACNA1H, ARHGEF10, CHRM5, SIPA1L2, MAPK4, CUX2, ZNF441, FBXO6, HTR2C, SLC4A3, ZNF606, HAS2, FCHO1, GOLT1A, NACC2, CALB1, MOB3B, HGF, CRB3, HMGA2, IGF2, ZWINT, LDLRAP1, ABCC4, PCDHA5, TMSB15A, ZNF285, TPK1, BEGAIN, HS6ST3, HLF, FSTL4, TNK1, EFEMP2, CCDC22, LHFPL3, RUNX2, KIRREL2, C20orf203, C6orf132, LHFPL4, PCOLCE2, RGS20, TRIM6, GMEB2, AGTR1, NSMF, DLL4, CPNE5, ISLR, NFIX, MCM8, ABLIM2, SULT1C4, TNR, PAX5, ABCG4, CDC6, KRT8, RRP12, RBM43, PRR5, SYN1, CCM2L, TTC12, PODNL1, KCNG1, DIAPH2, CDCA3, SPON2, DNAJA4, HAPLN3, SHISA2, CENPN, CENPF, S1PR5, HTR2A, CRTAC1, RTN4R, GCH1, RBFOX3, SACK1D, HOMER3, LINGO3, SLITRK5, TC2N, DOCK5, PPP1R1C, HIP1R, ZNF776, BHLHE40, MRPL4, OSGIN2, FOSB, MANEA, CARTPT, PARPBP, KCNJ2, SMCO4, NDE1, MEGF10, P2RX3, ITGA4, DLG1, ISM2, CCK, NR1H3, TMEM132C, FUT2, JADE2, FGFRL1, GABRD, E2F2, SST, DHX58, RAD51, ZNF630, PIK3AP1, SMC4, ACAP3, GUCY1A2, DAPL1, PRSS56, OCLN, FZD5, ZNF585B, RPS27L, SYT12, DENND2B, CERS1, POLR3G, PLCB1, KCNIP4, PRKCD, EGR1, SLC38A3, SCN1A, NSUN7, ZFHX4, LRRC73, PBK, ANKRD24, PCSK1N, CENPI, HAGHL, NDRG1, CILP2, FADS6, FKBP10, CHAC2, CNGB1, MFNG, IGDCC4, PROM1, POU3F2, SLC7A2, IMPA2, CDCA2, NR6A1, GPR37, CYP7B1, MN1, EFR3A, RILPL1, UBTD1, CSF1, SPOCK3, HIBADH, SLC1A3, CCBE1, FHAD1, ANKRD55, JUNB, EEF1A2, INF2, CYP27A1, LRP4, LIMA1, HLA-C, COL19A1, HERC5, GPR26, HLA-DPA1, CRHR2, NRSN1, TYRO3, KCNK3, ABI3BP, GDF10, SLC67A1, CLEC2L, RAVER1, SERPINF1, ZFP36L2, CYP46A1, SNCG, RBP1, NAT16, TGIF2, MRPL12, NR1D1, NR2E1, PTPRH, EPPK1, QKI, STK17B, ASF1B, CD164, SCARF2, PPARGC1A, CD164L2, HCN2, ECE2, KCNH5, SPC25, CFAP144, ECT2, RAB11FIP1, PCSK6, SOD3, CDC14A, SPPL2C, ADCY1, PFKP, CD163L1, COL27A1, NPPC, NOS1, NECAB1, RNF175, FABP3, SYNC, BCAN, TRPM2, EYA4, DLGAP3, C6orf141, IRF6, GABRA4, FAM171B, BCL6, NCAPD2, POLD1, CHD5, ZBTB17, RTN4RL2, NECAB3, PRELID2, CFAP90, MMP11, GPR12, PRX, LOX, APOD, VSIG2, ACOX2, C2CD4C, ANKRD37, PHLDA1, RELL1, NEIL3, CTSO, GIT1, TRIM56, UHRF1, SYPL1, OR2L13, MAST4, ANK1, PBXIP1, KLHL1, PRMT2IP, PGPEP1, TIPARP, ACOT11, DCDC2, BAIAP3, VWC2L, GRTP1, ZDHHC12, OSBPL3, LDHD, WIPF3, SDC2, USP44, PHF19, PITPNM3, ABHD8, ADAM11, GYPC, RAP2B, B3GNT2, IL7R, ARHGAP11A, FOSL2, DUSP16, DPYSL4, TRPC5, NRXN2, MMP28, PLD1, CASP8, DECR1, MRAP2, DSCAM, VEGFA, CBX2, IL6R, ANGPTL2, EGFL6, PDCD4, SLC30A10, HOPX, ICAM5, SLC35F2, GARIN5A, HSPB3, ORC1, PAQR7, COL4A1, TMTC1, SLC24A2, SLITRK3, FGF10, TANC1, IL17RA, LGALS3, PTGER3, UAP1L1, TMEM255A, TIMP3, GGH, APC2, SPRN, KCTD4, SLC9A1, CHRM3, WDR76, CDC42EP1, AJUBA, ANKRD6, CYP11A1, DUSP2, DGKK, HSPA4L, CPAMD8, KCNH3, ZIK1, TPPP3, SLC39A8, IGDCC3, CPNE4, GCHFR, CNTNAP4, EMP2, ADAMTS1, EPHA8, TCFL5, CAST, GRM1, CDHR1, SLC27A2, SOX11, ZNF433, CD47, PRR5L, PTPN14, TRPM4, FEZF1, FOXO1, PDE8B, FAM89A, ST18, RASSF3, DCAF15, LRRTM3, MKI67, PLEKHA7, PRKG1, TNK2, VAX1, KDR, KIF23, KCNK12, SLC24A3, BCL3, DGKB, JAK1, CDH24, SALL3, RAB31, CPLX1, PDLIM1, PPL, LINGO1, SEMA4C, WIF1, ADAMTS4, PARD3B, SNX21, LIFR, DEK, CEP55, ETV4, KCNT1, UTS2B, MAP4K2, PHLDB3, FLNC, ARSA, GDA, ST8SIA4, TACR1, ACSF2, NR3C2, CLDN1, SCRG1, FBXO32, PRTFDC1, ZNF442, SNTG1, RBPMS2, ADRA1B, SBK1, CAPN6, LATS2, TLL2, KCNS3, SEC24D, UCP2, PHLDA3, RHPN2, ZBTB7B, KCNK9, HSDL2, MYO3B, GJD2, ECHDC3, CRYZ, SHROOM1, DTNBP1, COL23A1, CES4A, SYT2, FOXP2, SCN4B, APCDD1, ZNF721, CAMKK1, SLC7A8, ENKUR, CKAP2, SPAG4, ZNF93, MND1, RHEBL1, KCND3, HSPA6, PELI1, ARHGEF37, CELF2, LRP5, FABP7, FOS, HYDIN, UNC5B, SIRT7, ANGPT1, FZD6, LRCH4, CRYBA1, B3GAT2, GSTM4, SPTBN4, PTPRT, ICAM1, STAT5A, PPP1R13L, TMEM196, NFYA, AQP5, EPB41L3, ZNF559, HSF1, SHISA9, BRINP2, CP, PPDPF, KLHL35, KIRREL3, FOXQ1, CARNS1, THRA, OSMR, IGFBP6, ACHE, C1orf94, GLI2, TMC8, GAL3ST1, DOK1, FRMPD1, SOX5, PCDH17, SH2D3A, ZFYVE28, MTUS2, FZD7, GRIA3, GMPR, DNAAF11, KIF15, RYR3, HSPG2, ACCS, PCDH11X, BOC, CHRNB4, PPP1R3B, NR4A3, CFAP210, ZNF354A, ECEL1, SP140L, MSRB3, ALDH1B1, KLC3, TEX14, DEPTOR, USP43, SHANK3, KIF24, EPHB4, KCNF1, ZNF551, RANGAP1, RYR1, NGFR, KCNJ12, NKAIN2, SMTNL2, AQP3, OAF, PTGFR, CPE, G0S2, CDH13, LRRC17, ST6GAL2, SLFN11, LHX2, MCM5, EMP1, ZNF268, STARD9, CALB2, XK, PDIA5, GSN, MROH1, NDNF, DAAM2, CCDC28B, ZNF66, ADSS1, EFCAB11, CCNB2, NCDN, SLC22A3, SPARC, SLC7A4, DMRTA1, MMP17, CHRDL1, KCNA1, HCN1, KIF18B, SKIDA1, KIF17, CMKLR1, SYNDIG1L, LRRC55, ZFPM1, DDIT4L, IRAK1, VWA5B1, PITPNM2, CASKIN1, ACOT4, COL5A1, GABRA5, DOCK9, ACBD7, GPX8, NPAS2, PLAG1, CENPA, SLC43A1, STK32C, CYP26B1, MAMLD1, ALDOA, QRFP, HEPH, SERPING1, CHAC1, PSEN2, NTSR1, THEM4, CDKN1A, CDKN2C, LPCAT2, ARAP2, RCBTB2, SGCZ, IDUA, RNF207, ACACB, HS3ST4, FGF18, STAT4, FAM167A, SDCBP2, FBLN1, FER1L6, PGM2, IRF5, CXCL14, AGPAT2, TMEM161A, HEBP1, IGSF8, KCNC2, RREB1, KCNJ4, POC1A, SARDH, CNTN6, UNC93B1, NXPH3, CXCR4, BCAM, VRK1, APOC1, DKK3, TNFAIP8, ZNF563, KCNS2, SYT7, CTBP2, LPP, AGTRAP, OPCML, PHGDH, LGALS1, SOX9, DPP7, GPR22, SLC6A17, SATB1, DSCAML1, RASGRP1, F7, GLIPR2, SLCO4A1, ZC3H3, EFHD1, DUSP26, ATF7IP2, ZNF488, C1QL1, CDH12, CPSF1, ZNF468, HLA-E, CNTN5, SLC7A14, CHST7, ARHGAP18, CDK18, TYR, NKD2, DUSP5, PCGF5, SCN4A, CDH22, RHOG, BST2, VILL, RASAL1, FAS, CDH23, NUSAP1, SMC2, GABRE, A2M, SNAI3, ATP2B3, FAM184B, IGSF11, STC1, PCDHAC2, TMOD1, PACSIN1, KIF20A, ZNF485, GINS4, PLEKHB1, NPC2, STAMBPL1, PGM5, PSD, SYT9, ARHGEF6, CNTN3, NOTCH1, TMEM63A, PARVA, CARD10, TMEM100, PTPRR, CALU, BUB1, PCDHB15, ME3, PRR13, ATF7IP, MIS18BP1, BCAR3, KIF2C, S1PR1, NBEAL2, MTMR11, AHR, AQP4, PAG1, AIFM3, CD58, SFRP2, WBP2, NT5E, H2BC18, NAP1L1, SOX3, RAB26, CAPN10, TMEM54, CNTNAP5, KCNMB2, HAPLN1, NUF2, CLSTN2, ZNF354C, SPATA20, CA4, PLEKHG4B, TRIP13, PRKCB, C1QTNF1, CD74, PPFIA4, LMF1, ARPP21, PPM1J, ALDH16A1, MYO7A, LPAR4, STRA6, ERBB4, KIF16B, PACSIN3, PDGFA, MEGF6, MOSPD3, RIN1, TRIM59, HLA-B, PMP22, MME, SPATA2L, TPPP, LACTB2, GAMT, LRGUK, PIR, ACTN2, RGS14, LRIG1, OSTC, EML2, PPARG, ZNF256, ARHGAP19, MGMT, CLEC11A, CRTAP, ZNF682, CAV1, PDE4C, SPTB, PALM3, MCM10, DIAPH3, ARID5A, SLC7A11, CD9, PREX2, SLC6A7, ATP1B1, SNED1, ZNF69, EVA1C, ENOX1, BARD1, PCSK2, SMPDL3B, SIDT1, MID1, FUT9, CENPK, CFI, PFKL, MYCBPAP, HAS3, CITED4, ARID5B, DOCK2, GRPR, FRMD6, TOX2, PLAU, TOX, KIFC1, CCDC13, PALD1, CHRNA6, ACOT7, SCRT2, ZNF273, PNKP, EMID1, ZNF843, SYT6, SAMD9L, RASGRP3, UPP1, NFIB, SPHKAP, PRODH, NLRX1, OCA2, CENPH, UACA, ZNF577, TGFA, STRIP2, CES3, ADAMTS7, PCDHB10, XIRP1, LIPG, MICAL2, LAYN, PLK4, DGKG, FAM43B, RAB38, DLC1, TNFRSF1A, RTKN2, ELOVL1, DHFR, ULBP3, ITPR2, ARHGAP20, ADRA2A, ZNF681, VCAM1, ZBTB46, HLA-DQB1, ANXA11, SYNGR1, EFEMP1, LY6H, NIPAL1, CHRM4, LYN, NHLH2, VSNL1, ARHGAP36, PXDC1, TSHZ1, DNAH1, FIBCD1, TOR2A, KIF4A, RCN1, PTPN21, PAQR8, MYRF, ZNF443, ZFPM2, CCDC62, SSTR5, RAMP2, RFTN2, PANX2, TMEM184B, HCRTR1, E2F7, NTN1, CACFD1, ZNF699, SIX4, TMT1A, STARD13, LINGO2, DERA, SH3RF3, RAP1GAP, GRM4, FTH1, SLC43A2, KCNQ5, LGI3, SSTR2, DDAH1, TMEM45A, ADAMTS2, ANXA5, OLIG2, EEPD1, PRRT3, SMARCC1, TIMELESS, MLST8, PTP4A3, GNG12, OPN3, LUZP2, ZNF420, IFITM2, ERF, PDYN, STK32B, SEMA6C, REEP4, SLC9A5, SPMIP5, SCN2B, DNAH14, THRB, NPY5R, FBXL16, TACR3, FGF2, SMOC2, ZNF695, CDKN2A, CDKN3, CD109, PSMB10, RAC3, CSMD1, ITGB5, EFS, ZNF536, FLNB, PABPC4L, C6, SALL4, NFKB2, ACTL6A, CTBS, RAB3B, NCAPH, PRR11, HS3ST2, SPATS2L, DNAH11, SLC12A8, TSPAN4, ROBO1, TMEM200C, TMEM64, ADAMTS6, DSP, GABRB1, MOXD1, HSD3B7, PIP5K1B, FYCO1, CBX6, TUBB6, SALL1, NR2F1, BCAT1, IKBKE, ANGPTL1, GRINA, CLEC19A, TLR4, FADS3, CCDC160, ABCC8, EDA2R, ELF1, ADHFE1, LAMA1, DRD1, PDPN, ZNF432, B3GNT4, XRCC2, CORO7, IL1R1, SCUBE3, HEY1, ANKRD35, POPDC1, TTC9B, GDPD2, PMEL, SORCS1, BAIAP2, COL22A1, TRIM71, SIPA1, LMCD1, DLGAP5, ARL4A, DIRAS3, ST3GAL1, TUBA4A, NDC80, GPC4, TMEM63C, EPAS1, GTSE1, SLC7A1, GALK1, DRC1, UBXN8, MSTN, MYRIP, SPSB2, PTGR1, RIT2, RPRM, CCNB1IP1, KIF11, IFI27L2, NR2C2AP, EGLN3, EGR3, PPP1R26, BSG, NUP62CL, ATP2A3, PLOD2, CDHR3, SPEF1, CPS1, IQGAP3, PTPRB, PIRT, DHX37, MGLL, PLTP, CECR2, MTHFD2, SFR1, FAM107A, GRIK4, NRARP, PPIC, LONRF3, CALCR, LYPD3, GADD45B, MARVELD1, NES, AVPI1, TMEM151A, DDR2, XYLB, LHX9, EZH2, TGFBI, MLLT3, NPR3, FCGRT, FBXL18, CNGA3, FMO4, SOX8, ST8SIA6, DHCR7, CCDC77, DNMT3B, CRISPLD1, ZNF610, BET1, SLC2A4, NEFM, SLC27A4, ANKRD18B, RAD23A, RNF208, KIAA0319, PERP, CLSPN, OGDHL, TMEM38B, TRIM5, GPR157, APLP1, ADRA1A, SPARCL1, LAMC1, EPCIP, GABRQ, TAS2R13, ATG2A, TRIM9, RAD51AP1, PODN, MC4R, ACADS, FANCL, CLMP, LEFTY2, MYOZ3, PLEC, CHST8, VWA5B2, TRAF1, ANKRD34C, FAM174C, MYO1E, SKA2, FAM111A, EPHA6, CPXM2, TBKBP1, CDH18, PRPH, ADRA2C, NR4A2, CTDSP2, CCDC40, IGSF21, MAP3K8, ALPK1, ZNF649, TRPM3, GCK, SHROOM3, TJP1, B3GNT5, SLC5A7, MCM2, FRZB, EHD4, REM2, TFR2, CEND1, CDH20, NOD1, EXO1, PIF1, YBX2, CADPS2, GSTM2, EDA, GOLGA8K, CLTB, CA14, MYO5C, PLP1, CDC42EP2, METRNL, FAM81A, WWTR1, RSPH1, C3orf80, MELK, IFIT3, PLP2, GLYATL2, ZNF486, FRMPD3, TGFBR1, MBOAT1, ADAMTSL1, IL13RA1, ELP4, SLC4A4, PAICS, PPP1R3A, CRABP1, DCXR, RHCG, HRH1, C21orf91, TMEM205, BTBD19, HSD17B12, ZNF491, MAP3K6, MCTP1, HES7, RNF128, TMEM47, AASS, GAS2L3, FAIM2, OPRL1, AIF1L, SACK1G, PLXNA1, CX3CL1, SH2D5, LPAR1, MCHR1, KLHL6, INTS1, PTGS2, GPR68, MCM6, LMOD1, SPEG, UNC13C, RSPO3, SPSB1, ESYT3, CENPW, GRID1, FZD9, BCL11B, MYH7, RERG, FRAS1, GADD45GIP1, ZNF85, ZCCHC24, CDK1, AGA, VIPR2, ENTPD3, TROAP, TK1, IQSEC1, IQGAP2, TMBIM1, SLC35F4, GARNL3, MATN2, CA8, ZDHHC1, PLA2G4A, KIF26B, DCBLD2, BORA, ABCA2, SYN3, STX1A, EPHB1, EDNRB, ENTREP1, DMRT3, AKAP5, DES, TOM1, TMEM51, NPY, GLI3, RHPN1, POLQ, CSRNP1, MAPK15, ANO7, BMF, KLHL14, TMUB1, KREMEN1, PDE3A, PIK3CD, FRMD4B, UNC5A, LNX1, SSTR1, GAS2L1, FABP6, ACMSD, F2RL1, CHRNA3, FOSL1, RASGRP2, FLT4, SDSL, KHK, CDH10, PARP14, CAV2, B4GALNT3, RIPPLY2, GPCPD1, FN1, NABP1, LTBP3, LRP10, SAP30, FUOM, PPP1R14C, KCTD13, FGFR3, PYGM, ZNF730, PTCHD1, PON2, TNFSF9, FKBP14, NPM2, FAM131C, PRR16, COL8A2, CRELD2, LIN7B, ARHGEF26, DCHS2, APOE, PROSER2, IFITM1, MFGE8, PRRT1, DUSP9, THEMIS2, ZNF365, LUM, ZNF668, FRMD7, SERPINB9, SERPINB6, RHBDF1, SLC2A12, CKAP2L, TNNI3, SPOCK2, TNFRSF19, PLIN3, RTN4RL1, SGMS2, C2CD2, SLC22A17, MDFI, PDZRN4, PPP6R1, COMT, GPRIN2, KCNJ13, MYLIP, CRLF1, DOCK1, KIT, NIPAL2, TUBB3, CCDC80, PTN, MICA, A4GALT, ANO4, SKA1, CHEK1, BTG3, BRINP3, OPRM1, GUCA1B, WFS1, BCHE, MCAM, KRT19, ZNF844, PRRT4, CASKIN2, LRRC32, NEDD9, DTL, IL6ST, MTUS1, FAM43A, TMEM200A, PPP1R1A, CD40, ELL2, AK4, SP9, RACGAP1, RAD54L, SEZ6, TMSB15B, SNPH, PLEKHG1, PSRC1, LTBP4, RPE65, CHSY3, RAB3IL1, GABRB2, TRMT61A, FAM216B, CHDH, CFAP418, SLC17A8, FAM110C, DCBLD1, MEGF8, FUT1, PDE5A, ESPL1, ARHGEF25, BAG3, PI15, SH3BP1, ZFP36L1, PIM2, HLA-F, ZNF772, KRT18, ADAMTS20, CLIP2, SLC16A1, ACSS3, CNIH3, CDC20, RAPGEF5, SHBG, ITPKB, PCDHA10, CCNA2, ZNF100, CDK6, ATAD2, ABHD15, ANO2, P4HA1, LPL, ITPRIPL2, PRICKLE2, PRC1, LMO7, TGM2, CYS1, SNX22, AURKB, BRIP1, SLC2A1, DOT1L, ARRDC3, NR3C1, NBL1, CRISPLD2, KCNA2, ANKRD34B, PRICKLE3, VAV3, TRAM2, TPX2, SLC1A5, TTYH2, PTTG1, NUAK1, GPC5, GSTT1, TMA16, BMI1, NPFFR2, OLFM1, CCDC86, SEL1L3, KDM4B, ADCY7, CDCA7L, USP2, ANGPTL4, ITGA1, TRPV2, SYNE3, FAM151B, CRB1, IFI16, MYH14, NEFL, LIMD2, CYBA, PROCR, CD8A, IL13RA2, PGM1, TMEM132E, COL9A2, ST6GALNAC4, GDF6, SH3BGR, ARHGAP42, SYTL1, CDH2, NT5M, HTR7, EDN1, LY6E, ZCCHC3, S100A11, SFRP5, CA3, TMEM132B, COMTD1, HVCN1, TCF12, EGF, ANXA6, MAGEL2, PLA2G4C, MGST1, KANK3, BRINP1, NETO1, SORBS3, HMGB2, RASGEF1A, H2BC5, DIO3, SS18, GPR83, CCNB1, CCDC88C, ZNF462, EFHB, SUCLG2, PARP9, ZDHHC22, GRIN3B, ELOVL7, HSD17B14, NCAPG2, SERPINE2, CYGB, CPPED1, EIF5A2, CPT1A, EGFR, SLC44A5, PLEKHA2, HSPB8, TTK, GLP1R, DGAT2, CASZ1, SYT17, DMRTA2, ARSD, SLC29A1, THSD4, LFNG, ALDH1A1, KCNJ3, VAMP1, HTR1A, ATF3, CPNE6, EPHA10, NPAS4, ZNF165, IQGAP1, MFAP3L, PCDHB16, SCLT1, PARP4, SV2C, CDH9, DYNLT3, FANCI, ZNF385A, DAGLA, FST, MAP3K5, BLM, LTBP1, GSTO2, RRBP1, GINS1, SLC44A3, CTSZ, PLXDC2, CAMK2N2, GBGT1, DIO2, HRH2, CA10, PIEZO2, DUSP6, CHST6, TEAD4, ID3, CENPE, CALCRL, DYNC1I1, ZNF598, RTP1, RTKN, FAM163A, SYT3, LCTL, SYNPO, PLCH1, SLFN13, NEK7, ME1, SOX6, TSHZ2, CCDC24, CPNE2, PROX1, RHOC, WLS, SKAP2, WEE1, KIF26A, CDC20B, SOX2, MYLK, ABTB1, RAB27B, DOK5, ADAMTSL2, GRID2, SLC4A11, ZNF385B, FZD2, GLIS3, EPHA2, CTNNA1, ZNF404, PAMR1, CADM2, SPP1, KREMEN2, BTG2, UPP2, CRB2, CAMK2B, PRSS12, TRAM1, MITF, RBMS3, SPOCK1, BDH2, PNMA5, RBP4, TEAD3, INHBA, GALM, PLXDC1, MPV17L, PNCK, FOXP1, LENG9, TPD52L1, LPA, PRKCG, XKR9, ANGPT4, ARSG, SLC25A21, MXI1, PCDH18, CDCA5, F3, PLS1, SLC12A5, PDE7B, STIL, CLEC18A, TTC39A, C5orf34, PARM1, RAD54B, GPR63, TMEM201, MRC2, GAL, SYTL2, ABCA1, IL1RAPL2, SPAG5, CGRRF1, LGALS3BP, PDZRN3, BDNF, TNS1, WIPI1, TFPI2, CLIC1, BOK, MGAT5B, ID4, HK2, EFNA4, NCEH1, ARHGAP31, PDLIM3, SUSD5, PRKCE, TCAP, SELENBP1, PLXND1, ATP2B4, INPP4B, PRKAR1B, PSD4, VEPH1, HES1, KIAA1217, THNSL2, SLC35E4, PHYHIP, MYB, ZNF43, SCRT1, LIX1, IRF1, EGR4, SV2B, PYROXD2, FBLN5, GABRG1, FAM111B, ATOH8, GABRA1, GLRA2, N4BP3, RGS6, RINL, SPECC1, OVCH1, ACOT12, TAP2, CDC25C, FBXL14, CNN2, CALD1, SERPINH1, OPRK1, FUCA2, ZNF135, VASN, PDGFB, RRM2, PTX3, SYNDIG1, CYP1A1, PAWR, CPEB1, JAG1, IGFBP3, ADCYAP1R1, ZNF221, KLF9, CSPG4, MMP14, APOL2, CSPG5, CPNE8, DLX1, AP1M2, KCNN2, PREX1, ZNF440, GPR3, RBM24, GPR137, PLEKHA4, EPHB6, ADCY2, SH3RF2, LAMA2, PLAT, PITPNM1, PPARA, NPNT, NDP, TNFRSF11B, SLC9A3, ZNF8, PDE2A, EVC2, ZNF239, PLSCR1, NOTCH3, PCDHGB7, CABP1, HAS1, SLC33A2, HUNK, ZNF665, ABTB3, MGST2, CDH1, TBR1, ZNF587B, E2F8, GEM, FGF12, NYAP2, SOX21, NMBR, OTX1, ADORA2B, MOSPD1, APOBEC3C, PKN1, DEPDC1B, ESCO2, KANK2, FOXO4, DBP, CAMTA2, NEK2, ATP8B4, MADCAM1, CEP152, SLC26A11, ZNF114, LGI2, SECTM1, E2F3, ZNF519, SLC12A7, RNASEH2A, APOBEC3F, MLXIPL, COL18A1, DLK1, ADAP2, PLCH2, SNAPC2, CEP128, NEDD1, INPPL1, FGL2, DKK1, CACNG5, TJP2, PCP4, TPM2, NR1D2, ALPL, FN3K, GEN1, PLIN2, CASP7, ECH1, KITLG, REPS2, PTPRN, SRP9, PYGL, ARMCX2, LIN9, PLK5, PRELP, FBXO5, ZNF511, PLEKHG5, STAC2, LANCL3, ALCAM, HSPA12A, SPON1, ISM1, C4orf33, SH3BGRL, GNG11, TAGLN, CSMD3, SYDE1, SLC2A10, SLC16A3, GAS6, LMNB1, NRGN, ITGAV, PTGES, STON1, PRCD, LAMB1, JDP2, MCM3, STEAP3, CROCC, NXN, FAT1, RASD2, KIF14, WFDC2, NFE2L2, NPTXR, CLDN10, SGK1, FMN1, ZNF883, KCNA4, FGD3, DBH, LRRN2, MAN1A1, ARHGEF16, CTNNAL1, CBLN1, RASD1, FRMPD4, ARHGDIG, TRPC7, CKM, SFRP1, TNNT1, MRM1, TAF1C, MAP1LC3C, IRX1, PCDH10, EMP3, ZNF134, CYBRD1, MCM7, BHLHE41, GPR162, CBX4, ZNF879, SP110, PDE1A, RET, TSPAN12, NAT1, SLC30A2, TAGLN2, DUSP10, PTPN3, RPH3A, SLC29A2, SHH, BARHL2, ASPM, RAB32, GAP43, ZBTB7C, MERTK, IFNLR1, PLCB3, TAC3, IFI44, SIGIRR, HRC, ARID3C, ZNF763, DRC4, ALOXE3, HTRA1, HELZ2, GLRX2, ULK4, SERPINE1, SETD1B, SF3A2, ETNK2, SLC35F3, LYPD1, CSGALNACT1, TSHZ3, LZTS3, NUAK2, ZNF780B, ZNF700, PCDHGA10, NCALD, LAMB2, HCN4, NT5C, SCG2, GRIK1, LOXL1, IFITM10, DISP2, LEF1, MGME1, HNMT, CCDC85A, LDLRAD4, ELF4, UTP20, ZNF83, PHF21B, HPS1, PER1, DNA2, CENPM, HSD17B11, MSX2, ZNF688, TCF7L1, NT5C1A, DEPDC1, NTS, MESP1, CHCHD10, TFDP2, DLEU7, ITPR1, VPS51, PNOC, CACNB2, TLCD1, ZNF414, GXYLT2, NGEF, OBSL1, UNC13A, SOX1, IL4R, DCC, H2AC6, AHNAK, TTC29, GPR176, VCAN, ULK1, MATK, ASS1, MSH5, SH2D3C, IL10RA, SNX33, LRP2, LITAF, MMEL1, HRK, CEBPD, ATP8B3, MAP1LC3A, PCDH15, ELL, MAT2B, HELLS, PDZD7, INHBE, SMAD3, RGS4, ILDR2, ROBO3, FZD4, DNAJC12, CLMN, STAC, RORB, KCNC4, ZNF608, CHRNA9, KCNQ3, YBX3, COL4A2, TOX3, SMOC1, FGD5, GNG8, DRC11, DZIP1L, HCRTR2, CREB5, ARSJ, TFPI, FANCD2, CCDC150, SEC14L6, ZNF367, ST8SIA3, HSPB1, C11orf87, ZBTB16, NPPB, MFSD2A, ZCCHC12, CORO6, DPF3, SHISA4, PTH1R, CTF1, NFATC4, ATP2B2, ADM2, PLD5, DOC2A, MBNL2, PCDHGC3, MYO9B, DCT, TRPM8, JUN, WNT9A, GAL3ST4, TRHR, SLC43A3, ZNF718, NR4A1, PRKD1, FMNL1, RBBP8, GLDC, ZC3HAV1, ZNF616, DSN1, JAM2, C1orf54, RASEF, RPA3, AMBN, ZNF738, MRPS2, UTS2, QPRT, AK5, B2M, KIF18A, C1QL3, MPDZ, TNFRSF14, ALK, FLRT3, TRIM47, RGS10, HTR5A, FGFBP3, PC, LIN28A, PKP2, GADL1, SOSTDC1, CLSTN3, ENPP5, IGSF9, H2BC12, ZNF300, SHCBP1, RCC2, MSN, COPZ2, FAH, ALDH1A3, RADIL, NHERF2, S100A10, ITPR3, COL2A1, PNPLA6, HFE, IGF2BP3, CHST3, H1-2, MMP24, TRIP10, LRRC1, RPS6KA5, ADM, MORC4, BRCA2, MMP16, KLHL4, BTN2A2, NFIA, STAT6, FGFR2, UBE2C, CALY, ZNF75A, RASGRF1, TMEM144, ANKS1A, IL27RA, LRTM2, SEMA6B, COL9A1, SLC75A1, PCDHB2, DHRS2, ABLIM1, HLA-DRB1, RMI2, ZNF582, PKN3, FBLN7, HJURP, TLE2, GMNN, NR1H2, REXO2, NID1, LGR5, AMPD3, NPTX1, ANP32E, BIRC5, UBE2QL1, KNDC1, CHST2, ST8SIA5, RAI1, TMIE, ROR2, TAC1, RIPK2, SLC25A43, BUB1B, PPP1R1B, NEK6, HMCN2, CASP6, RHOJ, SOX13, CX3CR1, CPNE7, RARG, RGCC, SOWAHB, CERCAM, SHMT1, HSF4, GPSM2, ZNF829, ATP1A2, ZNF350, MAGT1, TFAP2E, ARHGAP23, ENTREP2, RDH13, RAB27A, ARAP1, ZNF677, GNG7, IGSF1, CELSR1, PTCH2, DDX60, HFM1, PCBP4, ACOT9, TMEM130, NHSL1, HTR1E, HPCAL1, WNT7B, NUDT17, DOCK6, ADCY8, LRP1B, DPY19L1, ADAM9, PRCP, BAIAP2L1, PLXNB3, SPC24, PNRC1, SMO, AHRR, E2F1, TSPAN15, KCNK1, TEX26, SNAPC4, RASL10B, AK7, WNT8B, PTPRE, GLB1L3, CCDC85B, TBC1D8B, NDST4, DNASE2, MYBL2, WIPF1, LRRC36, ZNF426, TESC, ZIC4, GLRX, HDAC9, PPP1R13B, GLYCTK, NAV2, NECAB2, KLF15, KIF12, MT3, GPR50, KCTD12, S100A13, GFPT2, ITPRIP, TIPE3, PTPRG, RNH1, MTM1, PTPMT1, STARD8, ITGA8, LEPR, TRIM21, PDE10A, GNB4, BMPR1B, TYRP1, FSTL1, UNCX, SLC7A3, RGS3, IGFBP5, TCTN3, MAP1LC3B2, ZNF501, DSG2, ROR1, IL33, STOM, ITM2A, ITIH5, TRIM7, SPTSSB, ITGA3, SSPN, MARVELD3, ELK3, ENPP2, DCDC1, CHD7, COL11A2, GRIN1, PLK3, LAMC2, GABRA2, VWA5A, ANKRD9, PLA2G3, CACNG3, KIF1A, EVA1A, FBN3, ANKRD29, KHNYN, ZNF345, GADD45A, RHBDL3, MACROD1, TNC, SLC4A2, ADAMTS3, ACKR3, NAALAD2, STC2, LGI1, CACNB1, EXD3, PPP2R5A, TMEM178A, PARVB, CACNA2D2, SRPX, KDELR3, NALF1, TEAD2, SEMA5B, MAPK8IP1, TNRC18, EFHC2, SYNGR3, IFITM3, ART5, NHSL2, CMTM3, RPS15A, KLF5, CLUH, PTER, ACO2, CLEC18B, LOXL2, SAMD4A, PDE8A, CKS1B, ASIC2, BRCA1, NRG3, RTBDN, ABCB4, SLC9A9, MAD2L1, FLRT1
